Source: Rummagene, which extracts columns of genes from supplementary tables. Genes are given as human symbols even where the study used another organism, and not in the table's order.

Genes (6): NOL10 POLR3C RANBP1 FAM120B TADA2A LRIG2
Column: ol-19-03-2175.nxml--Gene_symbol
Caption: identified (P<0.05; Fig. 3B). The basic characteristics of the eight circRNAs are presented in **Table III**  Basic characteristics of the eight differently expressed circRNAsPOLR3CRANBP1TADA2ANOL10FAM120BLRIG2SNORD116-14

Paper: PMC7039142
